Source: Rummagene, which extracts columns of genes from supplementary tables. Genes are given as human symbols even where the study used another organism, and not in the table's order.

Genes (260): ACAD10, ACADVL, ACTN1, ACTN4, ADCY1, ADCY6, AGAP4, AKR1A1, ANKRD13A, APBB2, APH1A, ARMC9, ATF2, ATG13, ATG4B, ATP11A, ATP2A3, ATP6AP1, ATRN, AUP1, BCAS3, BCL2L11, BCLAF3, BORA, BORCS8-MEF2B, BRD10, BSCL2, C1orf50, C2CD5, CADPS2, CALU, CAMTA2, CAPRIN2, CAST, CCAR1, CCDC125, CCDC90B, CCM2, CCNB1IP1, CD164, CENPK, CHMP1A, CKAP5, CLN3, CNOT2, COL5A1, CRPPA, CSAD, CTBP1, CTC1, DARS2, DCAF11, DCUN1D4, DEDD2, DENND1A, DHRS3, DHX40, DMKN, DNM1, DNM2, DPP8, DPY19L4, DPY30, DRC4, DST, EEF1D, EIF4G1, EIF4G3, ELMO3, ELOVL1, ENDOV, ENSA, ENTREP3, EPB41L1, ETHE1, EXOC7, EXOSC7, EXOSC9, FAM13B, FAM161A, FCHO2, FCHSD1, FLOT2, FXYD3, FYN, GALK2, GCLC, GCN1, GCOM1, GIGYF2, GIT2, GNB1L, GON4L, GREB1, GSDMB, GSK3A, GTPBP10, HDAC10, HECTD4, HIPK3, HMBS, HMG20B, HMGN1, HPS5, HSD3B7, HSDL2, HSF2BP, ILDR1, ITFG2, JAG2, KCTD20, KDM6A, KIAA1191, KIF14, KIF9, LAMA5, LARS1, LDAH, LRR1, LSM14B, LSR, LTBP4, LYPLA1, MAP4K4, MCM8, MDM2, MEGF6, METTL26, METTL5, MIF4GD, MLPH, MOGS, MORF4L2, MPDU1, MTHFSD, MTM1, MTMR2, MUC1, MYEF2, MYG1, NARS2, NBPF9, NFATC2IP, NGLY1, NPHP4, NPLOC4, NPRL3, NR2C1, NSUN6, NUSAP1, OCIAD2, OGDH, P4HA2, PARPBP, PBX2, PDK1, PDS5A, PDXDC1, PGAP3, PGM2, PHYKPL, PIK3C2A, PILRB, PKD1, PKIB, PKM, PLAGL1, PMF1-BGLAP, POC1B, POLI, POLR2J3, PPA2, PRDM15, PROM2, PSMA4, PSPC1, PTK2, RAB18, RAB29, RABEPK, RAD51D, RALB, RANBP10, RBBP7, RBM47, RCC2, RFX2, RHBG, RNF121, RPL10A, RPRD2, RPS25, RPS6KB1, RPS6KL1, RSRC2, RTKN2, SBNO1, SEC16A, SEZ6L2, SF1, SHC1, SLC20A2, SLC2A8, SLC35F5, SLC3A2, SLC66A3, SNED1, SNF8, SNX19, SOS1, SPATS2L, SPIDR, SPINT1, SPNS1, SPOP, SRSF11, SSBP2, SSBP3, STK11IP, STX16, SUSD1, SVIL, SYNE2, SYNJ2BP-COX16, TARBP1, TARDBP, TBC1D22A, TCTN3, THRB, TMEM116, TMEM126B, TMEM164, TMEM179B, TMEM230, TMEM259, TMEM87A, TP73, TRAPPC10, TRIM37, TRIM5, TSC22D4, TTC13, TTC23, TUBD1, TUT4, UBAP2L, UBE2G1, VPS13B, WIPI2, WNT7B, XPO5, YEATS2, YY1AP1, ZC3H14, ZMYND8, ZNF518A, ZNF664, ZNG1A, ZNG1B, ZUP1
Column: can-25-4971_table_s10_suppst10.xlsx-EMPTY-MXE_MATS_JC-geneSymbol

Genes (497): AAAS, AAMP, ABCC5, ABCC8, ABCF3, ABHD11, ABHD14A-ACY1, ACAA1, ACAD8, ACADVL, ACD, ACTB, ACTR10, ADAR, ADCK5, ADD1, ADHFE1, AFTPH, AGER, AKAP8L, AKT1, ANAPC5, ANKRD11, ANKZF1, AP1G2, AP3B2, AP3D1, APEH, APEX1, ARAP1, ARFGAP1, ARGLU1, ARHGAP27, ARHGAP33, ARHGAP4, ARL16, ARL2, ARRDC1, ATF4, ATG4B, ATG4D, ATP5F1D, ATP5MC1, ATP6V0B, ATRX, ATXN2L, AUP1, B4GALNT1, B9D1, BAP1, BAX, BAZ2A, BCKDHA, BCKDK, BCS1L, BECN1, BEST1, BID, BLTP2, BPHL, BRD2, BRMS1, BTBD3, C14orf93, C1orf159, C1orf35, C8orf33, CBARP, CBS, CC2D1B, CCAR2, CCDC150, CCDC183, CCDC24, CCDC28B, CCDC90B, CCNDBP1, CCNP, CDC23, CDC42SE1, CDK5RAP3, CELSR2, CFAP119, CHD8, CIRBP, CIZ1, CLN3, CNNM3, CNOT3, COMMD4, COPS5, COQ6, CPNE1, CPSF1, CPSF7, CREB3L4, CREBRF, CREBZF, CSTPP1, CTNNB1, CUTA, CWC15, DCAF11, DCXR, DDIT3, DDX11, DDX17, DDX27, DDX39B, DDX3X, DDX41, DDX47, DECR2, DEDD, DEF8, DGKA, DGKZ, DHX37, DHX38, DKC1, DPAGT1, DPF1, DPH1, DRC3, DRG2, DSN1, DTX3, DVL1, DVL3, DXO, DYNC1H1, DYNC1I2, DYRK1B, DZIP3, EBF4, EDC4, EEF1D, EFEMP2, EGFL8, EGLN2, EIF2B5, EIF4A1, EIF4G1, EIF4G2, EIF6, EML3, ENOSF1, ENTREP1, EPS8L2, ERBB3, ERCC3, ESRP2, ESYT3, EXOC3, EZH2, FAHD2B, FAM219B, FAM50A, FBF1, FBXL6, FBXW5, FLII, FXYD3, GALK1, GBA1, GCDH, GET4, GIGYF1, GMPR2, GOLGA2, GPAA1, GPATCH2L, GPS2, GRINA, GRK2, GSDMB, GTF2F1, GTF2H4, GTF3C2, GUK1, HARS1, HDAC3, HEMK1, HFE, HID1, HMBS, HMG20B, HMGN2, HNRNPC, HNRNPH1, HOOK2, HRAS, HSF4, HSPA9, HTT, IDH3B, IFRD2, IFT80, IL17RC, ILF3, ILK, IMPDH2, ING4, INO80E, INPPL1, INTS11, INTS3, IPO4, IQCC, IRF9, ISCU, ITGB4, JMJD7-PLA2G4B, JMJD8, JUP, KANK1, KAT8, KLF4, KLHL21, KRT80, KRTCAP2, L3MBTL1, LDLRAP1, LOC102724159, LTA4H, MAEA, MAGED1, MAGED2, MAMDC4, MAP3K14, MAPK7, MAPKBP1, MARS1, MBD1, MCM10, MCM7, MCRIP2, MDK, MED13L, MED17, MEN1, METTL17, METTL3, MFAP2, MFSD8, MGAT4B, MIB2, MICALL2, MOB2, MOK, MPDU1, MROH6, MTA1, MTG1, MTMR11, MUS81, MUTYH, MXD3, NAA25, NACA, NADSYN1, NAPRT, NARF, NARS1, NAT9, NBEAL2, NDUFB10, NDUFS3, NDUFS7, NECAP1, NELFCD, NELFE, NEURL4, NFATC4, NFE2L1, NGLY1, NIT2, NKTR, NME3, NME4, NONO, NOP53, NOSIP, NPEPPS, NPRL2, NSD1, NSMF, NT5C, NUDT22, NUP62, OBSL1, OGT, OPLAH, OST4, OTUB1, OXSM, P2RX4, PABPC1, PAN2, PCK2, PDE4DIP, PER1, PEX1, PFKL, PFKM, PHKG2, PHPT1, PIGS, PIGT, PILRB, PISD, PITPNM1, PITRM1, PKD1, PKN1, PLAGL1, PLCD1, PLK2, PNPLA7, PNPO, POLD1, POLM, POMT1, POP5, PPP2R1B, PPP2R2A, PPP4C, PQBP1, PRC1, PRMT5, PRP4K, PRRC2A, PRRT3, PSMB10, PSMB4, PSMC1, PSMC5, PSMD13, PSME1, PSME2, QARS1, QTRT1, RAB15, RAB24, RABGGTA, RABGGTB, RACK1, RAD23A, RAD52, RALGDS, RBM25, REC8, RELA, RELT, RFNG, RGL2, RGL3, RHOT2, RHPN1, RNASEH2A, RNF123, RNF126, RNF207, RNF213, RNPEPL1, RPAIN, RPL10A, RPL13, RPL13A, RPS15, RPS16, RPS27, RPS6KL1, RPS7, RPS9, RRP8, RSKR, RSRP1, RTF2, RUFY1, RUSC1, SAT2, SCART1, SCNN1D, SEC24C, SEMA3B, SEPTIN5, SETMAR, SH2D3A, SHMT2, SKIC2, SLC10A3, SLC12A4, SLC25A3, SLC25A39, SLC33A1, SLC35B1, SLC37A4, SLC3A2, SLC5A6, SLC75A1, SMARCC2, SMPD4, SNRPA1, SORBS3, SPAG5, SPATA20, SPG7, SRRM1, SRSF5, SRSF7, ST3GAL1, STAT2, STING1, STUB1, STX10, STX4, STXBP2, SUPT6H, SUPT7L, SZT2, TACO1, TAF1C, TAF1D, TAF6, TAMM41, TBCE, TCEA2, TCEAL4, TCF3, TCIRG1, TECR, TFAP4, TH, THBS1, THOC6, TIAL1, TINF2, TKFC, TLCD3A, TM7SF2, TMC6, TMEM107, TMEM138, TMEM141, TMEM161A, TMEM208, TMEM234, TMEM79, TMUB2, TNFRSF10B, TNS3, TPCN1, TPM2, TRAF4, TRIM16, TRIP10, TRMT1, TRMT112, TRMU, TROAP, TRPT1, TRPV1, TSEN54, TSTD1, TTC3, TTC31, TTLL3, TXNRD2, UAP1L1, UBXN6, ULK3, UQCRQ, USP5, VPS13D, VPS28, VPS51, WDR73, WDR90, WRAP73, WWP2, XBP1, XPNPEP1, XPOT, XRCC1, YBX3, YDJC, ZBED11, ZDHHC4, ZFYVE19, ZNF276, ZNF311, ZNF383, ZNF598, ZSWIM7, ZSWIM8, ZWINT
Column: can-25-4971_table_s10_suppst10.xlsx-EMPTY-RI_MATS_JC-GeneID

Genes (495): AAAS, AAMP, ABCC5, ABCC8, ABCF3, ABHD11, ABHD14A-ACY1, ACAA1, ACAD8, ACADVL, ACD, ACTB, ACTR10, ADAR, ADCK5, ADD1, ADHFE1, AFTPH, AGER, AKAP8L, AKT1, ANAPC5, ANKRD11, ANKZF1, AP1G2, AP3B2, AP3D1, APEH, APEX1, ARAP1, ARFGAP1, ARGLU1, ARHGAP27, ARHGAP33, ARHGAP4, ARL16, ARL2, ARRDC1, ATF4, ATG4B, ATG4D, ATP5F1D, ATP5MC1, ATP6V0B, ATRX, ATXN2L, AUP1, B4GALNT1, B9D1, BAP1, BAX, BAZ2A, BCKDHA, BCKDK, BCS1L, BECN1, BEST1, BID, BLTP2, BPHL, BRD2, BRMS1, BTBD3, C14orf93, C1orf159, C1orf35, C8orf33, CBARP, CBS, CC2D1B, CCAR2, CCDC150, CCDC183, CCDC24, CCDC28B, CCDC90B, CCNDBP1, CCNP, CDC23, CDC42SE1, CDK5RAP3, CELSR2, CFAP119, CHD8, CIRBP, CIZ1, CLN3, CNNM3, CNOT3, COMMD4, COPS5, COQ6, CPNE1, CPSF1, CPSF7, CREB3L4, CREBRF, CREBZF, CSTPP1, CTNNB1, CUTA, CWC15, DCAF11, DCXR, DDIT3, DDX11, DDX17, DDX27, DDX39B, DDX3X, DDX41, DDX47, DECR2, DEDD, DEF8, DGKA, DGKZ, DHX37, DHX38, DKC1, DPAGT1, DPF1, DPH1, DRC3, DRG2, DSN1, DTX3, DVL1, DVL3, DXO, DYNC1H1, DYNC1I2, DYRK1B, DZIP3, EBF4, EDC4, EEF1D, EFEMP2, EGFL8, EGLN2, EIF2B5, EIF4A1, EIF4G1, EIF4G2, EIF6, EML3, ENOSF1, ENTREP1, EPS8L2, ERBB3, ERCC3, ESRP2, ESYT3, EXOC3, EZH2, FAHD2B, FAM219B, FAM50A, FBF1, FBXL6, FBXW5, FLII, FXYD3, GALK1, GBA1, GCDH, GET4, GIGYF1, GMPR2, GOLGA2, GPAA1, GPATCH2L, GPS2, GRINA, GRK2, GSDMB, GTF2F1, GTF2H4, GTF3C2, GUK1, HARS1, HDAC3, HEMK1, HFE, HID1, HMBS, HMG20B, HMGN2, HNRNPC, HNRNPH1, HOOK2, HRAS, HSF4, HSPA9, HTT, IDH3B, IFRD2, IFT80, IL17RC, ILF3, ILK, IMPDH2, ING4, INO80E, INPPL1, INTS11, INTS3, IPO4, IQCC, IRF9, ISCU, ITGB4, JMJD7-PLA2G4B, JMJD8, JUP, KANK1, KAT8, KLF4, KLHL21, KRT80, KRTCAP2, L3MBTL1, LDLRAP1, LTA4H, MAEA, MAGED1, MAGED2, MAMDC4, MAP3K14, MAPK7, MAPKBP1, MBD1, MCM10, MCM7, MCRIP2, MDK, MED13L, MED17, MEN1, METTL17, METTL3, MFAP2, MFSD8, MGAT4B, MIB2, MICALL2, MOB2, MOK, MPDU1, MROH6, MTA1, MTG1, MTMR11, MUS81, MUTYH, MXD3, NAA25, NACA, NADSYN1, NAPRT, NARF, NARS1, NAT9, NBEAL2, NDUFB10, NDUFS3, NDUFS7, NECAP1, NELFCD, NELFE, NEURL4, NFATC4, NFE2L1, NGLY1, NIT2, NKTR, NME3, NME4, NONO, NOP53, NOSIP, NPEPPS, NPRL2, NSD1, NSMF, NT5C, NUDT22, NUP62, OBSL1, OGT, OPLAH, OST4, OTUB1, OXSM, P2RX4, PABPC1, PAN2, PAXX, PCK2, PDE4DIP, PER1, PEX1, PFKL, PFKM, PHKG2, PHPT1, PIGS, PIGT, PILRB, PISD, PITPNM1, PITRM1, PKD1, PKN1, PLAGL1, PLCD1, PLK2, PNPLA7, PNPO, POLD1, POLM, POMT1, POP5, PPP2R1B, PPP2R2A, PPP4C, PQBP1, PRC1, PRMT5, PRP4K, PRRC2A, PRRT3, PSMB10, PSMB4, PSMC1, PSMC5, PSMD13, PSME1, PSME2, QTRT1, RAB15, RAB24, RABGGTA, RABGGTB, RACK1, RAD23A, RAD52, RALGDS, RBM25, REC8, RELA, RELT, RFNG, RGL2, RGL3, RHOT2, RHPN1, RNASEH2A, RNF123, RNF126, RNF207, RNF213, RNPEPL1, RPAIN, RPL10A, RPL13, RPL13A, RPS15, RPS16, RPS27, RPS6KL1, RPS7, RPS9, RRP8, RSKR, RSRP1, RTF2, RUFY1, RUSC1, SAT2, SCART1, SCNN1D, SEC24C, SEMA3B, SEPTIN5, SETMAR, SH2D3A, SHMT2, SKIC2, SLC10A3, SLC12A4, SLC25A3, SLC25A39, SLC33A1, SLC35B1, SLC37A4, SLC3A2, SLC5A6, SLC75A1, SMARCC2, SMPD4, SNRPA1, SORBS3, SPAG5, SPATA20, SPG7, SRRM1, SRSF5, SRSF7, ST3GAL1, STAT2, STING1, STUB1, STX10, STX4, STXBP2, SUPT6H, SUPT7L, SZT2, TACO1, TAF1C, TAF1D, TAF6, TAMM41, TBCE, TCEA2, TCEAL4, TCF3, TCIRG1, TECR, TFAP4, TH, THBS1, THOC6, TIAL1, TINF2, TKFC, TLCD3A, TM7SF2, TMC6, TMEM107, TMEM138, TMEM141, TMEM161A, TMEM208, TMEM234, TMEM79, TMUB2, TNFRSF10B, TNS3, TPCN1, TPM2, TRAF4, TRIM16, TRIP10, TRMT1, TRMT112, TRMU, TROAP, TRPT1, TRPV1, TSEN54, TSTD1, TTC3, TTC31, TTLL3, TXNRD2, UAP1L1, UBXN6, ULK3, UQCRQ, USP5, VPS13D, VPS28, VPS51, WDR73, WDR90, WRAP73, WWP2, XBP1, XPNPEP1, XPOT, XRCC1, YBX3, YDJC, ZBED11, ZDHHC4, ZFYVE19, ZNF276, ZNF311, ZNF383, ZNF598, ZSWIM7, ZSWIM8, ZWINT
Column: can-25-4971_table_s10_suppst10.xlsx-EMPTY-RI_MATS_JC-geneSymbol

Genes (2043): AAAS, AASDH, ABCA5, ABCB6, ABCB8, ABCC5, ABHD11, ABHD14A, ABHD14B, ABHD18, ABHD5, ABI2, ABL2, ABRAXAS2, ACAA1, ACACA, ACACB, ACAD10, ACADVL, ACAP3, ACBD4, ACIN1, ACSF2, ACTN1, ACTN4, ACTR1A, ADAM15, ADAM22, ADAMTS13, ADARB1, ADAT1, ADCK2, ADCY6, ADD1, ADGRA2, ADGRB2, ADGRL1, ADISSP, ADK, ADPGK, ADRM1, ADSL, AFAP1, AFG2B, AFMID, AFTPH, AGAP3, AGO1, AGO4, AGRN, AGTPBP1, AGTRAP, AHCTF1, AHI1, AIF1L, AIFM2, AK2, AKAP10, AKAP11, AKAP13, AKAP8L, AKR1A1, AKR1E2, AKT1, AKT2, ALAS1, ALDH3A2, ALDH3B1, ALDH3B2, ALDH5A1, ALDH6A1, ALG14, ALG3, ALG5, ALKBH3, ALPK1, AMPD2, ANAPC11, ANAPC16, ANK1, ANKMY1, ANKRD10, ANKRD11, ANKRD13C, ANKRD17, ANKRD28, ANKRD6, ANO8, ANP32A, ANXA11, AOPEP, AP1G1, AP1G2, AP1S3, AP2M1, AP3M1, AP3S2, AP4M1, AP5Z1, APBB2, APEH, API5, APLP1, APLP2, APP, APPBP2, APPL2, APRT, APTX, ARAP1, ARFIP1, ARGLU1, ARHGAP17, ARHGAP44, ARHGEF1, ARHGEF11, ARHGEF12, ARHGEF2, ARHGEF5, ARID4B, ARIH2, ARL14EP, ARMC10, ARMC6, ARMC8, ARMC9, ARMCX5, ARPC2, ARRB2, ARVCF, ASAP2, ASB7, ASIC3, ASL, ASS1, ASTE1, ASXL1, ATAD3A, ATF6B, ATF7, ATG10, ATG13, ATG16L2, ATG2A, ATG4A, ATG4B, ATG9A, ATOX1, ATP11A, ATP13A2, ATP13A3, ATP2A3, ATP2C2, ATP5F1C, ATP5MF, ATP5MG, ATP5MK, ATP5PF, ATP6V0B, ATP6V1H, ATP8A1, ATP8B1, ATP9B, ATPAF1, ATPSCKMT, ATRIP, ATRNL1, ATXN2, ATXN2L, ATXN3, ATXN7L1, AUP1, AURKA, AURKB, AZIN1, B3GALNT1, BABAM2, BACC1, BAG6, BANF1, BAP1, BAZ2B, BBOF1, BBS4, BBS9, BCAP29, BCAS3, BCAS4, BCL2L11, BCL2L12, BCL2L13, BCL9L, BCORL1, BCS1L, BDH1, BDP1, BECN1, BET1, BFAR, BID, BIRC6, BLOC1S5, BLTP2, BMF, BMP7, BOD1, BOD1L1, BPTF, BRAF, BRAT1, BRCC3, BRD10, BRD8, BRIP1, BTAF1, BTBD2, BTBD3, C12orf75, C14orf93, C19orf47, C1orf50, C22orf39, C2CD2L, C2CD5, C2orf15, C5, C5orf34, C8orf58, C9orf85, CA12, CA4, CABIN1, CACFD1, CACNA1H, CALM2, CALML4, CAMK2B, CAMK2D, CAMK2G, CAMLG, CAMTA2, CAPN10, CAPN12, CAPRIN2, CARD19, CARD8, CARM1, CARMIL1, CARS2, CASK, CASP2, CASP3, CASP7, CATSPERB, CBFA2T2, CBFB, CBR4, CBS, CBY1, CC2D1B, CCDC125, CCDC14, CCDC148, CCDC149, CCDC183, CCDC24, CCDC25, CCDC28B, CCDC50, CCDC57, CCDC77, CCDC78, CCDC90B, CCDC93, CCHCR1, CCM2, CCN5, CCNB1IP1, CCNL2, CCNY, CCP110, CCT6B, CD151, CD164, CD44, CD46, CD55, CD59, CD99L2, CDC25B, CDC25C, CDC42BPA, CDC42BPG, CDC45, CDCA3, CDCA7, CDIPT, CDK16, CDK5RAP1, CDK7, CDKN3, CDS1, CELF1, CELSR2, CENATAC, CENPE, CENPK, CENPL, CENPO, CENPX, CEP104, CEP128, CEP131, CEP135, CEP164, CEP192, CEP43, CEP57, CEP63, CEP68, CEP70, CEP72, CERCAM, CERS4, CERS5, CES4A, CFAP144, CFAP206, CFAP298-TCP10L, CFAP44, CHD1, CHD1L, CHD2, CHD6, CHFR, CHID1, CHMP2B, CHN1, CHRAC1, CHST10, CHTF18, CHTOP, CHURC1, CIRBP, CIZ1, CLASP1, CLBA1, CLDND1, CLIP1, CLK2, CLK4, CLN3, CLTA, CLTB, CMC2, CNEP1R1, CNIH1, CNNM3, CNOT2, CNOT8, COA1, COA8, COASY, COG3, COG7, COL4A5, COMTD1, COP1, COPB2, COPG1, COPS3, COPS7A, COPS7B, COQ4, COQ5, COX20, CPNE1, CPNE3, CPSF7, CRACD, CRCP, CREBBP, CRELD1, CRELD2, CRIM1, CROCC, CRTAP, CRTC1, CS, CSAD, CSDE1, CSGALNACT2, CSNK1D, CSPP1, CTBP1, CTBP2, CTDSP2, CTNND1, CTNS, CTSC, CTTN, CUL7, CWC25, CWF19L1, CXXC5, CYB561, CYB561D2, CYBC1, CYP2R1, CYTH1, D2HGDH, DACH1, DAGLA, DAP3, DAZAP1, DBF4B, DCAF10, DCAF16, DCAF4, DCAF6, DCLRE1C, DCP1A, DDB2, DDHD1, DDR1, DDX11, DDX19B, DDX27, DDX39A, DDX3X, DDX42, DDX49, DDX50, DDX55, DEMA1, DENND11, DENND4B, DEPTOR, DESI2, DET1, DGAT1, DGKD, DHPS, DHRS11, DHRS12, DHRS3, DHTKD1, DHX30, DHX33, DHX40, DIABLO, DIAPH1, DIAPH3, DIS3L2, DLG2, DLGAP5, DMAC2, DMKN, DMPK, DMTF1, DMTN, DMWD, DMXL2, DNAH14, DNAJC5, DNAL1, DNASE1, DNM1, DNM1L, DNM2, DNMT3A, DNMT3B, DOCK7, DOP1A, DPAGT1, DPH2, DPH5, DPH7, DPM1, DPP7, DPP8, DPY19L1, DPY19L4, DRAM2, DRC10, DRC4, DRC8, DSN1, DTNB, DUS4L, DUSP11, DUSP19, DYRK1B, EBPL, ECT2, EDEM1, EDEM3, EDRF1, EED, EEF1AKMT2, EEF1D, EFCAB11, EFEMP1, EFHC1, EHBP1, EHMT1, EHMT2, EIF2D, EIF3H, EIF3M, EIF4A2, EIF4G1, EIF4G2, EIF4G3, EIF4H, EIF5A2, EIF6, ELAPOR1, ELMO2, ELMO3, ELOVL1, ELP2, EMC10, EMC2, EMC4, EMID1, EML2, ENDOV, ENOPH1, ENSA, ENTPD6, ENTR1, ENTREP3, EOLA2, EP400, EPB41, EPB41L1, EPHA6, EPHB4, EPM2A, EPN1, EPN2, EPN3, EPS8L2, ERBIN, ERCC1, ERCC6, ERCC8, ERF, ERI3, ERLEC1, ERP29, ESRP1, ESRP2, ESYT2, ETFA, ETHE1, EVL, EXD2, EXO1, EXO5, EXOC7, EXOG, EXOSC1, EXOSC9, EZH2, FAAP100, FAAP20, FAHD2A, FAM111A, FAM114A2, FAM131A, FAM13B, FAM149B1, FAM177A1, FAM193B, FAM204A, FAM221A, FAM227B, FAM32A, FAM3A, FANCA, FANCE, FANCI, FANCM, FASTK, FASTKD4, FBH1, FBRS, FBRSL1, FBXL12, FBXL20, FBXL4, FBXL6, FBXO22, FBXW11, FBXW4, FCHO2, FCHSD1, FCSK, FDFT1, FDPS, FDXACB1, FER, FEZ1, FHL2, FIGNL1, FIRRM, FIS1, FIZ1, FKBP7, FKRP, FLNA, FLNB, FLOT2, FLVCR2, FLYWCH2, FMNL3, FN1, FNBP4, FOXM1, FOXRED1, FOXRED2, FPGS, FRS2, FTO, FXYD3, FYRD1, FZD6, G3BP2, G6PC3, GAB2, GABRD, GADD45A, GAK, GALK1, GALK2, GALNS, GALNT11, GANAB, GARNL3, GATAD2A, GATC, GATD1, GBA2, GCLM, GCOM1, GDPD5, GEMIN2, GEMIN4, GEMIN7, GFM1, GFUS, GGA1, GGA3, GGCX, GGNBP2, GID4, GIGYF2, GIPC1, GIT2, GK5, GKAP1, GLB1L, GLG1, GMIP, GMPPA, GMPPB, GNAS, GNB1L, GNE, GNPNAT1, GOLGA2, GOLGA3, GOLGA4, GOLGB1, GOLIM4, GOLM2, GORAB, GORASP1, GPR137, GPR157, GRAMD1A, GRAMD4, GRB10, GRB14, GRINA, GRK2, GSDMB, GSE1, GSN, GSTCD, GSTM4, GTF2A2, GTF2H2, GTF2I, GTF2IRD1, GTF3C2, GTF3C5, GTPBP1, GUK1, GUSB, HACE1, HACL2, HAGHL, HAUS4, HBS1L, HCFC1R1, HDAC10, HDAC11, HDAC6, HDLBP, HEATR5A, HEATR6, HECTD4, HERC3, HEXD, HGS, HIBCH, HIF1A, HIKESHI, HINFP, HIPK1, HIPK3, HIRIP3, HIVEP1, HLA-DMA, HLCS, HM13, HMBS, HMCN1, HMGA1, HMGN1, HMGXB4, HMOX2, HNRNPA1, HNRNPA2B1, HNRNPAB, HNRNPD, HNRNPDL, HNRNPH1, HNRNPK, HNRNPL, HNRNPM, HNRNPR, HNRNPUL1, HPS1, HPS3, HPS4, HPS5, HR, HRAS, HSCB, HSD3B7, HSDL2, HSF1, HSF2, HSF4, HSPA12A, HSPH1, HYI, HYKK, IARS1, ICA1L, IDH3A, IDH3G, IFITM10, IFT122, IGSF9, IL17RA, IL1RAP, ILF3, ILKAP, IMPA1, IMPDH1, INIP, INO80C, INO80E, INPP4B, INPP5K, INTS10, INTS12, INTS13, INTS14, INTS6, INTS8, INTS9, IP6K1, IPO9, IQCB1, IQCK, IQGAP3, IRF7, IRX4, IST1, ITFG2, ITGB1BP1, ITGB3BP, ITGB4, ITGB7, ITM2C, ITPA, ITPRID2, IVNS1ABP, JADE2, JAG2, JARID2, JMJD7-PLA2G4B, JMJD8, JPH3, KANK2, KANSL1, KARS1, KAT6B, KCNN4, KCTD17, KCTD20, KDM1B, KDM5B, KDM6A, KIAA0040, KIAA0319L, KIAA1191, KIAA1671, KIF13A, KIF15, KIF1B, KIF23, KIF24, KIF2A, KIF9, KIFC3, KLC4, KLHL17, KLHL20, KLHL24, KMT2E, KMT5B, KNTC1, KRABD2, KRABD4, KRIT1, KRT8, KYNU, LAMA5, LAMP2, LARP4, LAS1L, LCORL, LDLR, LDLRAD3, LENG8, LETMD1, LLGL2, LMBR1, LMF2, LNX2, LOC102724023, LOC112694756, LONP2, LRP11, LRP5, LRP8, LRPPRC, LRR1, LRRC28, LRRC42, LRRC45, LRRC56, LRRC8B, LRRC8E, LSM14A, LSM14B, LSR, LSS, LTAP1, LTB4R2, LTBP1, LTBP3, LTBP4, LUC7L, LUC7L3, LYPD6B, LYPLA1, LYPLA2, LYRM1, MACF1, MAD1L1, MADD, MAGI1, MAGIX, MAGOHB, MAN2B1, MAN2C1, MANBAL, MANEAL, MAP1LC3B2, MAP2, MAP2K2, MAP2K5, MAP3K3, MAP3K7, MAP4, MAP4K2, MAP4K4, MAP7, MAP7D1, MAPK1IP1L, MAPK8IP3, MAPK9, MAPKAP1, MAPKAPK5, MAPKBP1, MAPT, MARCHF7, MARF1, MARK3, MATK, MATR3, MAX, MAZ, MB, MBD1, MBIP, MBNL1, MBNL2, MBTD1, MBTPS1, MCCC1, MCCC2, MCEE, MCM9, MCRIP1, MCRIP2, MCRS1, MDM2, MDM4, MDP1, MEAF6, MECOM, MECP2, MED12, MED13L, MED15, MED16, MED24, MEGF6, MEIS3, MELK, MEMO1, MESD, METAP1, METTL15, METTL23, METTL25B, METTL26, METTL6, MFSD12, MFSD8, MGAT4B, MGLL, MGRN1, MICAL1, MICALL2, MICOS10, MIEF1, MIF4GD, MIMS1, MINDY1, MINDY3, MIOS, MIS12, MKI67, MKLN1, MLH3, MLLT6, MLPH, MLST8, MMAB, MMP19, MMP24OS, MMS19, MOB4, MOK, MON2, MORF4L2, MOSPD1, MPDU1, MPDZ, MPPE1, MPZL1, MROH1, MRPL10, MRPL11, MRPL21, MRPL22, MRPL32, MRPL48, MRPL9, MRPS10, MRPS18B, MRPS25, MSH2, MSH5, MSI2, MTDH, MTERF3, MTERF4, MTMR10, MTMR11, MTO1, MTOR, MTRR, MTSS2, MUC1, MUTYH, MVD, MYCBP2, MYG1, MYH10, MYL12A, MYL5, MYL6, MYO10, MYO18A, MYO1B, MYO5B, MYO6, MYO9B, MZT2A, NAA16, NAA40, NAA60, NADK, NADSYN1, NAGA, NAGLU, NAGPA, NAP1L4, NAPG, NAPRT, NARF, NARS2, NASP, NAXD, NBAS, NBEAL1, NBEAL2, NCAPD3, NCAPG2, NCKAP5L, NCOA6, NCOR1, NCOR2, NCSTN, NDOR1, NDRG2, NDUFA5, NDUFB5, NDUFB6, NDUFS1, NDUFV3, NECAP1, NEDD4, NEDD8, NEIL2, NEK11, NEK3, NEURL1B, NF2, NFAT5, NFATC2IP, NFIC, NFU1, NGLY1, NHERF1, NHSL3, NIT2, NLGN2, NME1, NME1-NME2, NMRAL1, NONO, NOP56, NOP58, NOTCH2, NPHP4, NPIPA1, NPIPA6, NPIPB5, NPM1, NPNT, NPRL3, NPTN, NQO1, NR1H2, NR1H3, NR2C1, NR4A1, NRBP2, NRCAM, NRDE2, NREP, NRIP1, NRM, NSD2, NSMCE1, NSMCE2, NSMF, NSUN2, NT5C, NT5C2, NT5C3A, NTHL1, NUB1, NUBP1, NUBP2, NUDT16L1, NUDT7, NUMA1, NUMB, NUP107, NUP155, NUP210L, NUP50, NUP54, NUP62, NUP85, NUP98, NVL, NXPE3, OBSL1, OCIAD2, OCRL, ODF2L, OFD1, OGA, OGFOD3, OPTN, ORC2, ORC3, OSBP2, OSBPL2, OSTF1, OXA1L, OXR1, P2RX4, PABIR2, PABPC1L, PABPC4, PABPN1L, PACRGL, PACSIN2, PACSIN3, PAK4, PAM, PAOX, PAPOLA, PAQR3, PARD3, PARN, PARP11, PARPBP, PASK, PAXIP1, PBRM1, PBX1, PC, PCBP2, PCBP4, PCDH1, PCED1A, PCGF3, PCGF5, PCLAF, PCM1, PCMTD1, PCNX3, PDCD6, PDE7A, PDGFA, PDIK1L, PDLIM2, PDPK1, PDPR, PDXDC1, PDZD11, PEA15, PER3, PEX14, PFDN4, PFDN5, PFKM, PGAP2, PGR, PHF1, PHF11, PHF20, PHF20L1, PHKA2, PHKG2, PHPT1, PHRF1, PHYKPL, PI4KB, PICALM, PIDD1, PIEZO1, PIGL, PIGN, PIGQ, PIGT, PIK3C2A, PIK3C2B, PILRB, PIP4K2C, PIP4P1, PISD, PITPNM2, PKD1, PKIA, PKIB, PKIG, PKM, PKP4, PLA2G6, PLAGL1, PLCG1, PLD3, PLEC, PLEKHA6, PLEKHB2, PLEKHG3, PLEKHH3, PLOD2, PLOD3, PLS1, PLSCR1, PLSCR3, PLXND1, PM20D2, PMF1, PMS2, PNISR, PNPLA7, PNPO, PNPT1, POC5, POFUT2, POGLUT3, POLB, POLD1, POLDIP3, POLG, POLH, POLL, POLM, POLQ, POLR1B, POLR1C, POLR2D, POLRMT, POMT1, POP5, PORCN, PPDPF, PPFIA1, PPFIBP1, PPIE, PPIL2, PPIL3, PPIP5K1, PPIP5K2, PPM1D, PPP1CA, PPP1R12A, PPP1R16A, PPP1R7, PPP2R2D, PPP3CB, PPP4C, PPP5C, PPP6R2, PQBP1, PRC1, PRDM2, PRDM4, PRDX5, PREB, PREPL, PRKAA1, PRKAB2, PRMT2, PRMT7, PROM2, PROSER1, PRP4K, PRPF40B, PRPSAP2, PRR11, PRR14, PRR14L, PRR3, PRRC2A, PRRG4, PRUNE1, PSAP, PSMA1, PSMA4, PSMA5, PSMA6, PSMD4, PSMD6, PSME3IP1, PSPH, PTBP1, PTER, PTK2, PTP4A2, PTPN18, PTPN2, PTPN4, PTPRG, PTPRK, PTS, PUDP, PUM1, PUM2, PUS1, PUS10, PVR, PWWP3A, PXN, PYCR1, QARS1, QDPR, QPCTL, QRICH1, R3HDM2, RAB11FIP2, RAB25, RAB29, RAB35, RAB3IP, RAB40B, RAB5C, RAB5IF, RAB9A, RABEP1, RABEPK, RABGAP1L, RABL2A, RABL3, RACGAP1, RAD1, RAD18, RAD51AP1, RAF1, RALGPS2, RANBP17, RAP1GAP2, RAPGEF2, RAPH1, RARS1, RASEF, RAVER1, RB1CC1, RBBP8, RBCK1, RBFOX2, RBIS, RBM14-RBM4, RBM25, RBM3, RBM39, RBM4, RBM42, RBM47, RBM5, RBPMS, RC3H2, RECQL, RECQL5, REEP4, RELL2, REPIN1, REPS1, REV1, REV3L, REX1BD, RFFL, RGS19, RHNO1, RHOBTB3, RHOC, RHOQ, RHOT2, RHPN1, RIC1, RIC8A, RIC8B, RIN2, RMDN1, RMND1, RMND5B, RNASEK, RNF13, RNF14, RNF150, RNF167, RNF185, RNF2, RNF41, RNF43, RNF7, RNGTT, RNLS, RNPEPL1, RNPS1, RO60, ROBO1, RPA2, RPAIN, RPAP1, RPE, RPH3AL, RPL17, RPL21, RPLP0, RPLP1, RPP14, RPRD2, RPS16, RPS2, RPS24, RPS27, RPS3, RPS3A, RPS5, RPS6KA3, RPS6KA4, RPS6KB1, RPS6KB2, RPS6KL1, RPS9, RPUSD1, RSBN1, RSPH1, RSPRY1, RTCA, RTKN, RTN4, RUFY1, RUSF1, RWDD1, RWDD2B, RXRB, SACM1L, SAFB2, SAMD11, SAMD4B, SAP30L, SAPCD2, SAR1B, SAT1, SAT2, SBF1, SCAF11, SCAMP5, SCAP, SCARB1, SCLY, SCRIB, SCUBE2, SDHAF2, SDHC, SDR39U1, SDSL, SEC16A, SEC61A2, SELENBP1, SELENOF, SEMA3C, SEMA4F, SENP7, SEPSECS, SEPTIN10, SEPTIN11, SEPTIN7, SERPINA1, SESN2, SETD3, SETD4, SETD5, SEZ6L2, SF1, SFI1, SFXN2, SGCB, SGSH, SH2B1, SH3BP1, SH3BP2, SH3BP5, SH3D19, SH3GLB2, SH3YL1, SHC1, SHKBP1, SHLD2, SHMT2, SIDT1, SIGIRR, SIPA1L1, SIRT2, SIX5, SKA2, SKA3, SKP1, SKP2, SLC12A2, SLC12A5, SLC12A9, SLC15A2, SLC16A14, SLC22A17, SLC22A5, SLC23A2, SLC25A12, SLC25A13, SLC25A19, SLC25A26, SLC25A29, SLC25A38, SLC25A42, SLC27A3, SLC29A1, SLC29A2, SLC29A3, SLC2A8, SLC30A3, SLC30A6, SLC33A1, SLC33A2, SLC35A3, SLC35B1, SLC35B3, SLC37A1, SLC38A1, SLC38A6, SLC39A13, SLC44A1, SLC44A2, SLC45A4, SLC4A2, SLC4A7, SLC50A1, SLC52A2, SLC66A2, SLC66A3, SLC67A2, SLC71A2, SLC75A1, SLC7A2, SLC9A7, SLC9B2, SLC9D1, SLCO4A1, SLMAP, SLTM, SLX1A, SLX4IP, SLX9, SMAD2, SMAD4, SMARCC2, SMARCD1, SMC1A, SMC6, SMCHD1, SMG7, SMIM7, SMN2, SMNDC1, SNAPIN, SNF8, SNRNP70, SNRPA1, SNRPD2, SNU13, SNX13, SNX14, SNX19, SNX3, SNX5, SNX7, SOBP, SON, SOS2, SP110, SP2, SPAG5, SPAG9, SPATA13, SPATA20, SPATA7, SPATS2, SPATS2L, SPDYA, SPECC1, SPEG, SPEN, SPG7, SPHK2, SPIDR, SPIN1, SPINT1, SPNS1, SPOP, SPOPL, SPPL2A, SPPL2B, SPRING1, SPTLC1, SRA1, SRD5A3, SREBF1, SREK1IP1, SRP54, SRP9, SRPK2, SRRM2, SRSF3, SRSF4, SRSF7, SSBP2, SSBP3, SSBP4, SSH2, ST3GAL1, ST3GAL3, STAG2, STAP2, STARD3NL, STARD4, STAU1, STIL, STK11IP, STK16, STK25, STK3, STK32C, STK36, STK38, STN1, STOML1, STRBP, STRN3, STRN4, STX16, STX2, STX3, SUCO, SUDS3, SUGP2, SULF1, SULF2, SUMF1, SUMF2, SUN1, SUOX, SUPT6H, SURF2, SVIL, SYCP2, SYDE2, SYK, SYNCRIP, SYNE2, SYNE4, SYNGR2, SYNJ2BP-COX16, SYNRG, SYT1, SYT7, SYTL1, SYTL2, SYTL5, SZT2, TAB2, TAB3, TACC2, TAF11, TAF13, TAF1A, TAF1C, TAF6, TAFAZZIN, TANC2, TARBP1, TARBP2, TARS2, TARS3, TASOR2, TATDN1, TAX1BP3, TBC1D10A, TBC1D12, TBC1D14, TBC1D31, TBC1D32, TBC1D5, TCERG1, TCF25, TCFL5, TCIRG1, TCP11L2, TCTN1, TDRD1, TDRD3, TEAD2, TEAD4, TEDC1, TELO2, TEP1, TET2, TFAM, TFAP2A, TFB2M, TFPI, TGFB2, THADA, THAP3, THBS3, THOC5, TIA1, TIAL1, TIMM17B, TIMM50, TJP1, TJP3, TKFC, TM7SF2, TM7SF3, TMC4, TMCC1, TMEM11, TMEM116, TMEM126B, TMEM129, TMEM138, TMEM141, TMEM143, TMEM161A, TMEM164, TMEM168, TMEM170A, TMEM175, TMEM179B, TMEM18, TMEM182, TMEM214, TMEM234, TMEM245, TMEM259, TMEM260, TMEM267, TMEM50A, TMEM62, TMEM63A, TMEM87A, TMEM94, TMEM9B, TMTC1, TMX3, TNIP2, TNK2, TNRC18, TOM1L2, TOMM34, TOP1MT, TOP2B, TOP3B, TOP6BL, TP53I11, TP53INP1, TP73, TPCN2, TPD52L1, TPD52L2, TPM2, TPM3, TPRA1, TPST1, TPTE, TPX2, TRA2B, TRADD, TRAF3, TRAPPC1, TRAPPC10, TRAPPC2, TRAPPC6A, TRAPPC8, TREX2, TRIM13, TRIM16, TRIM26, TRIM27, TRIM37, TRIM5, TRIM65, TRIP11, TRIP4, TRIP6, TRMT10A, TRMT11, TRMT2A, TRMT2B, TRMT61B, TRMU, TRNAU1AP, TRPM7, TRPS1, TRPT1, TSC22D4, TSEN15, TSEN54, TSLIG1, TSLIG3A, TSNARE1, TSPAN4, TSPAN6, TTC13, TTC23, TTC3, TTC38, TTC39A, TTC7A, TTC8, TTLL3, TUBD1, TUBE1, TUBGCP6, TUFT1, TUG1, TULP3, TUT7, TXNL4A, TYK2, TYMS, UACA, UAP1L1, UBA1, UBA2, UBA3, UBA52, UBA6, UBALD1, UBAP2, UBAP2L, UBE2B, UBE2C, UBE2D2, UBE2E1, UBE2I, UBE2J2, UBE2K, UBE2Q2, UBE2T, UBE3A, UBE3C, UBN2, UBR7, UBXN11, UBXN2B, UBXN6, UCHL5, UFD1, UGDH, UHRF2, ULK3, UPF3A, UQCC1, UQCC6, URB1, URI1, UROS, USO1, USP10, USP13, USP14, USP25, USP28, USP3, USP32, USP34, USP45, USP48, USP53, USP54, USP9X, USPL1, UTP20, VAMP7, VAPB, VARS1, VARS2, VAV3, VCPKMT, VKORC1L1, VMP1, VPS13B, VPS16, VPS28, VPS33A, VPS36, VPS52, VPS53, VPS54, VPS8, VRK2, VRK3, VSIG10, WARS1, WASF1, WASHC2A, WASHC4, WASHC5, WBP1, WBP2, WDFY3, WDR17, WDR20, WDR26, WDR37, WDR45B, WDR6, WDR73, WDR77, WDR81, WDR90, WIPF1, WIZ, WNK1, WNK2, WRNIP1, WWC3, WWP1, WWP2, XPO6, XPR1, XYLB, YARS1, YBEY, YBX3, YDJC, YIF1A, YIPF1, YIPF2, YIPF3, YLPM1, YPEL3, YTHDF1, YTHDF3, YWHAE, YWHAZ, ZBTB21, ZBTB41, ZBTB7B, ZC3H11A, ZC3H14, ZC3H18, ZC3H4, ZCCHC10, ZDHHC16, ZDHHC20, ZDHHC3, ZDHHC4, ZFAND1, ZFAND3, ZFAND6, ZFP69B, ZFPL1, ZFYVE19, ZFYVE21, ZMIZ1, ZMYND8, ZNF138, ZNF142, ZNF146, ZNF148, ZNF185, ZNF195, ZNF211, ZNF227, ZNF23, ZNF254, ZNF260, ZNF263, ZNF3, ZNF317, ZNF346, ZNF384, ZNF410, ZNF433, ZNF512B, ZNF518A, ZNF519, ZNF530, ZNF551, ZNF561, ZNF573, ZNF592, ZNF598, ZNF614, ZNF621, ZNF638, ZNF639, ZNF654, ZNF687, ZNF688, ZNF707, ZNF75A, ZNF75D, ZNF761, ZNF772, ZNF774, ZNF778, ZNF786, ZNF791, ZNF81, ZNF85, ZNF862, ZNF91, ZNF92, ZNG1A, ZNG1B, ZNG1E, ZNG1F, ZNHIT1, ZSCAN32, ZZEF1
Column: can-25-4971_table_s10_suppst10.xlsx-EMPTY-SE_MATS_JC-GeneID

Paper: PMC13669733 (part 5 of 16)
